Paper: PMC5784439
Gene lists read by software from the paper's tables and supplementary files (Rummagene). Names were converted to human gene symbols, whatever the organism studied; row order is not kept.

Column: v1.xml-Table_2-Gene
Genes (18): UBP1 TSC2 CPA5 PPP3CA LRBA BTC COPS7A RPTOR RORA SNAPC1 RFX4 RHBDF1 SLC24A2 ZAP70 ZNF354B FNDC3B COPZ1 NCR3
